Paper: PMC5978258
Source: Rummagene, which extracts columns of genes from supplementary tables. Genes are given as human symbols even where the study used another organism, and not in the table's order.

Column: oncotarget-09-22693-s003.xlsx-Sheet1-Mutation
Caption: the current study. Finally, the mutations identified here appeared to occur across all breeds (**Supplementary Table 2**)
Genes (7): ATM, BRAF, ERBB2, JAK3, MET, STAT5B, TNFAIP3

Column: oncotarget-09-22693-s003.xlsx-Sheet1-Mutation_1
Caption: the current study. Finally, the mutations identified here appeared to occur across all breeds (**Supplementary Table 2**)
Genes (5): ERBB2, JAK3, MLH1, RB1, TNFAIP3

Column: oncotarget-09-22693-s002.xlsx-Sheet1-Unnamed_3; oncotarget-09-22693-s002.xlsx-Sheet1-Unnamed_45
Caption: one variant in a splice region, and the remaining were intron or synonymous variants (**Supplementary Table 1**)
Genes (62): ABL1, AKT1, ALK, APC, ATM, BRAF, CCR4, CD28, CDH1, CDKN2A, CHEK2, CREBBP, CSF1R, DNMT3A, EGFR, ERBB2, ERBB4, EZH2, FAS, FBXW7, FGFR1, FGFR2, FGFR3, FLT3, FYN, GNA11, GNAQ, GNAS, HNF1A, HRAS, IDH1, IL7R, JAK1, JAK2, JAK3, KDR, KIT, KRAS, MET, MLH1, MYC, NOTCH1, NRAS, PDGFRA, PIK3CA, PLCG1, PRDM1, PTEN, PTPN11, RB1, RET, SMAD4, SMARCB1, SMO, SRC, STAT3, STAT5B, STK11, TET2, TNFAIP3, TP53, VHL
